Paper: PMC6208642
Source: Rummagene, which extracts columns of genes from supplementary tables. Genes are given as human symbols even where the study used another organism, and not in the table's order.

Column: sys006182285st2.xlsx-Sheet1-Table_S2_Correlation_between_microbes_and_host_gene_expression_at_genus_level; sys006182285st2.xlsx-Sheet1-Unnamed_1
Genes (15): ADGB, ANO3, ATF6, CLHC1, CTDSPL, EGFLAM, GSTCD, HGS, LLGL2, MRPL39, QSER1, SMARCA2, TRIM24, ZBTB35, ZDHHC21

Column: sys006182285st3.xlsx-Sheet1-Table_S3_Correlation_between_the_expression_of_Th17_differentiation_pathway_genes_and_read_abundance_of_microbes; sys006182285st3.xlsx-Sheet1-Unnamed_1
Genes (9): IL17A, IL1A, IL23A, IL6, LEFTY2, RORC, TGFB1, TGFB2, TGFB3
